Paper: PMC6882826
Source: Rummagene, which extracts columns of genes from supplementary tables. Genes are given as human symbols even where the study used another organism, and not in the table's order.

Column: 41598_2019_Article_54170.nxml--Gene
Caption: coding variants in each gene is depicted in Supplementary Fig. 3. Tables 1 and **2**  Pathogenic and VUS non-synonymous variants in other hereditary cancer genesAPCBLMBMPR1ABRCC3CHEK1GALNT12GEN1MRE11AMSH6MUTYHbPIK3CAPMS2POLD1POLEPPM1DPRSS1RAD51BSDHB
Genes (17): GEN1 PMS2 RAD51B APC PRSS1 BLM CHEK1 PPM1D SDHB BMPR1A MRE11 MSH6 POLD1 PIK3CA BRCC3 GALNT12 POLE
